Source: Rummagene, which extracts columns of genes from supplementary tables. Genes are given as human symbols even where the study used another organism, and not in the table's order.

Genes (19): ACTB, AKT1, ALB, CD4, CD8A, CTNNB1, CXCL8, EGFR, GAPDH, IFNG, IL10, IL1B, IL6, INS, MYC, SRC, STAT3, TLR4, TP53
Column: cimb-47-01039.nxml-Table_1-Gene

Paper: PMC12731883
